Source: Rummagene, which extracts columns of genes from supplementary tables. Genes are given as human symbols even where the study used another organism, and not in the table's order.

Genes (10): CBL, DTNBP1, EGFR, MAPK8, POU4F1, SGCG, TEAD3, TEAD4, TGFB1, WNT7B
Column: pone.0129950.s007.xls-Upstream_regulator-Unnamed_0
Caption: interesting changes in up-regulated factors were determined in microarray analysis of ZFL overexpressing Maid. (**S1 Table**)  Upstream regulators determined by microarray analysis.(XLS)  Click here for additional data file

Paper: PMC4479567
